Paper: PMC12584144
Source: Rummagene, which extracts columns of genes from supplementary tables. Genes are given as human symbols even where the study used another organism, and not in the table's order.

Column: FSB2-39-e71201-s003.xlsx-Cluster_1-symbol
Genes (55): C1QB, C1R, CFD, CLEC7A, CSK, DBNL, EIF2AK2, FADD, FCN1, GAPDH, HK1, HP, IFI16, IFI35, IFIT2, IFIT3, IFNAR1, IFNAR2, IFNG, IFNGR1, IFNGR2, IFNLR1, IKBKE, IL10RB, IRF1, IRF2, IRF3, IRF4, IRF5, IRF7, IRF8, IRF9, ISG15, LDHA, MPEG1, MX1, MX2, MYD88, OAS2, PTMS, PYCARD, RSAD2, SH2D1B, STING1, TBK1, TLR2, TLR3, TLR7, TLR9, TRIM21, TRIM35, TRIM68, TRIM8, TYROBP, VNN1

Column: FSB2-39-e71201-s003.xlsx-Cluster_2-symbol
Genes (411): AAMP, AATF, ABCF1, ACAA1, ACADVL, ACBD3, ACBD5, ACSL1, ACTR3, AFTPH, AKAP8, AKT1, AKTIP, ALDH7A1, ANAPC16, ANP32A, ANP32B, ANP32E, AP2M1, APLP2, ARAP1, ARHGAP25, ARHGAP30, ARHGDIA, ARIH2, ARL6IP1, ATG12, ATG3, ATP1A1, ATP5F1B, ATP5PB, ATP6V1F, ATP6V1H, ATXN3, ATXN7L3B, B4GALT4, BATF, BAZ1B, BCL2A1, BIN2, BIN3, BLOC1S5, BRD8, BUD23, CALR, CALU, CANX, CASC3, CCDC12, CCDC124, CCDC25, CCDC28B, CCDC51, CCDC82, CCT4, CCT5, CD2BP2, CD68, CD72, CDK11B, CDK5RAP1, CDKN2D, CFAP36, CFAP97, CHD4, CHMP3, CHMP5, CHRAC1, CLTA, CNPY3, COX14, COX4I1, COX7C, CPT1A, CREB3, CRNKL1, CSDE1, CSTF2T, CTLA4, CTNNBL1, CTSZ, CYCS, DARS1, DAXX, DCAF11, DCAF13, DCTN1, DCUN1D3, DDA1, DDRGK1, DDX23, DDX41, DHX16, DHX38, DLD, DNAJB11, DNAJC14, EEF2, EFHD2, EHD1, EIF2B5, EIF3A, EIF3CL, EIF4B, EMC7, ENO1, EPB41L2, EPC2, EPS15, ERP29, EXOC8, EZH1, FAM32A, FAM50A, FBH1, FBXO25, FBXO3, FBXW2, FIP1L1, FIS1, FKBP2, FLOT1, FOXO4, FUCA2, FUNDC2, GOLGA3, GPANK1, GPATCH3, GPBP1L1, GPX4, GRIPAP1, GRPEL1, GSPT1, GTF2A1, GTF2B, H2AJ, HBP1, HCLS1, HERC1, HEXIM1, HMGB1, HNRNPA1, HNRNPA3, HNRNPD, HNRNPF, HNRNPH3, HNRNPK, HNRNPM, HTATIP2, HYPK, IFFO1, IKBKB, IKBKG, IL27, ILKAP, IPO7, IST1, IWS1, JDP2, KAT6B, KCNS1, KHNYN, KLC4, KLF17, KLHL5, KPNB1, KRI1, LAMTOR4, LENG1, LETM1, LIX1L, LLPH, LRCH4, LRPAP1, LRRC59, LRRFIP1, LRRFIP2, LSM3, LST1, LUC7L2, LYN, M6PR, MAP3K3, MAP4K4, MAP7D1, MAPRE1, MAX, MBD2, METTL14, MFAP1, MICU1, MRFAP1L1, MRPS5, MSN, MT-ATP6, MT-ATP8, MT-CO1, MT-CO2, MT-CO3, MT-CYB, MT-ND1, MT-ND2, MT-ND3, MT-ND4, MT-ND4L, MT-ND5, MT-ND6, MTCH1, MTMR14, MYL6, NARS1, NCSTN, NDEL1, NDUFA1, NDUFB9, NFKBIA, NGRN, NHLRC3, NOAZFP, NPM1, NSMAF, NSMCE1, NUCB1, NUCLEOLIN, NUDC, NUDT3, OAZ2, OS9, OSTM1, P4HB, PABPC1, PACSIN2, PAF1, PAFAH1B2, PBXIP1, PCBP2, PDCL, PDCL3, PDE12, PGAM1, PGM1, PHF2, PHF3, PHGDH, PIGC, PITPNA, PLAA, PLEKHB2, PLEKHO1, PLEKHO2, PNRC2, POLR2F, POLR2G, PPIB, PPM1B, PPM1G, PPP1R15A, PPP1R9B, PPP2R2A, PQBP1, PRDX6, PRKAR1A, PRKCSH, PRMT6, PRPF31, PRPF38B, PRPF6, PSEN1, PSMC3IP, PSMD11, PSMD4, PSMD6, PSMD7, PSME1, PSME3IP1, PSTPIP1, PTDSS1, PTMA, PTPRC, PUF60, QNG1, RAB11FIP1, RAB21, RAB35, RABAC1, RAC1, RAN, RAP1B, RCC2, RHOA, RIDA, RNF146, RNF20, RNF8, ROCK1, RPLP0, RPLP2, RPS17, RPSA, RRAGD, RRP15, RUFY3, S1PR5, SAFB, SAFB2, SARNP, SART1, SAT1, SCARF2, SDE2, SDHC, SEC11A, SEC24C, SEC63, SENP2, SET, SF3A3, SF3B2, SFPQ, SHQ1, SIPA1L2, SLC39A1, SLC39A7, SLC4A1AP, SLTM, SMAP2, SMARCA2, SMARCC1, SMARCC2, SMS, SNF8, SNX2, SPECC1, SPRYD3, SPTY2D1, SQSTM1, SRI, SRP19, SRRT, SRSF1, SSRP1, ST13, STAU1, STK10, STK11, STX6, SUMO2, SUPT16H, SUPT6H, SYF2, TAF15, TAOK3, TBC1D10B, TBCC, TGFBR2, THBS1, THRAP3, TMED1, TMED9, TMEM184C, TMEM208, TMEM219, TMEM39A, TMEM87A, TNFAIP8, TNIP1, TOP1, TOP2B, TSPAN14, TSPYL2, TTC1, TTC5, TXNRD1, TYW2, U2AF1L4, UBD, UBE2Q1, UBE2V2, UBTF, UBXN1, UBXN4, UBXN8, UPRT, UQCC1, UQCRH, URGCP, USF1, UTP14A, VAMP8, VAPB, VDAC1, VIRMA, VPS33A, VPS41, VTI1B, WAPL, WASHC2C, WDR55, WDR70, WDR82, YJU2, YLPM1, YWHAQ, YWHAZ, ZC3H13, ZEB2, ZFP91, ZNF526, ZNF622, ZNF821, ZNF830

Column: FSB2-39-e71201-s003.xlsx-Cluster_3-symbol
Genes (476): ABHD14A, ABHD14B, ABHD17B, ABI2, ACAD9, ACAP3, ACP6, ACSS3, ADAMTS10, ADD3, ADGRL1, AGBL5, AGFG1, AIDA, AIFM3, AKR1B1, ALAD, ALAS2, ALG10, ALG2, ALG6, ALG8, ALKAL2, AMN1, AMPH, AMZ1, AMZ2, ANGEL2, ANKEF1, ANKHD1, ANO9, AP5M1, APBB3, APOOL, AQP1, ARG1, ARHGAP33, ARHGEF39, ASF1A, ATAD2, ATAT1, ATG13, ATMIN, ATP2A2, B3GNT5, BEND5, BIRC6, BLK, BMI1, BROX, BTBD3, BUB3, C2CD5, CA2, CACNA1S, CAMK4, CARMIL2, CAT, CATSPERD, CBR4, CBX1, CCDC14, CCDC141, CCNJ, CD7, CD84, CDC16, CDC27, CDC42BPA, CDIN1, CDK16, CDK2AP1, CEBPZOS, CEP295, CHAC2, CHRNB1, CIBAR1, CISD2, CNOT10, CNOT9, CNTNAP1, COA8, COG2, COG5, COL18A1, COPS8, COQ10B, COQ2, CPNE7, CPZ, CREBZF, CSE1L, CXCL12, CYGB, DAPL1, DARS2, DBP, DBT, DCAF17, DCHS1, DCLRE1C, DEGS1, DENND2D, DENND6A, DENND6B, DERL2, DESI1, DFFB, DGKA, DHTKD1, DIS3L, DLL1, DMTF1, DNAAF2, DNAH3, DNAI7, DNAJC16, DOK7, DPY19L4, DPY30, DUSP7, ECHDC3, EEF1AKMT1, EFCAB7, ELAPOR2, ELP4, EMID1, ENDOV, ENPP1, EPDR1, EPHB1, ERI2, ERLEC1, ERMARD, ESD, ETAA1, EVA1B, FAABTP, FAM131B, FAM149B1, FAM171B, FANCG, FBXO9, FEM1B, FIRRM, FLVCR1, FMO4, FRG1, FRMD6, FRZB, GABBR1, GAS2, GCFC2, GCNT4, GMCL1, GNAS, GNPTG, GOLT1B, GPM6A, GPR155, GPR171, GPR180, GSTT1, GTF2A2, GTF2I, GTF3A, H1-10, H2AC25, HACD2, HACD4, HADHB, HAUS3, HAUS6, HEMGN, HERC4, HEXD, HSPA14, HUS1, IAH1, IARS1, ICE2, ICOS, ID3, IGF2BP3, IMMP1L, ING3, INIP, INPP5E, INTS6L, ITGB3BP, JAG2, JKAMP, JMJD8, JTB, KATNBL1, KBTBD3, KCNIP3, KCTD6, KDM6A, KIF27, KLF1, KLHDC1, KLHL20, KLRF2, KXD1, L1CAM, LAMA4, LARP6, LEMD3, LEPROTL1, LINS1, LRRC40, LRRC8C, LSM11, LSM12, LTBP1, LZTR1, MAGT1, MAIP1, MALT1, MAP2K6, MAP4K2, MAPT, MARCHF7, MASP2, MCOLN2, MCTS1, MED23, MEX3B, MFSD8, MINPP1, MKKS, MLH3, MLLT11, MLLT3, MMEL1, MMGT1, MOB1A, MOV10L1, MPPE1, MRPL4, MRPL53, MRPS22, MRPS30, MSH2, MSMO1, MYO1A, MZF1, NAA30, NAE1, NDOR1, NDST3, NDUFAF7, NDUFV2, NEDD1, NICN1, NIPAL1, NLK, NMRK1, NOXA1, NQO2, NR2C1, NRBP2, NSUN3, NT5C3B, NUDT12, NUP43, NUTF2, NXN, OGN, OLIG1, OPLAH, ORC3, ORC4, OTUD4, PAIP1, PAN3, PANK3, PBX1, PCNX4, PDSS1, PHAF1, PHTF2, PIDD1, PIGM, PIGO, PKNOX1, PLAGL1, PLRG1, PODNL1, POGLUT2, POLI, POLR1F, POLR2K, PPDPF, PPOX, PPP1CC, PPP2R3C, PRDM16, PRKACB, PRMT3, PRPSAP2, PRR22, PSMG2, PTBP1, PTBP2, PTGDR, PTK2, PXMP2, RAB29, RAD9A, RALGAPA1, RASA1, RASGRP2, RBM26, RBM45, RBMS2, RCN2, RDH5, REEP1, REV3L, RFNG, RGP1, RHPN2, RINT1, RMI1, RMP64, RNASEH2B, RNPC3, RPAP2, RPL38, RPS25, RPS27A, RPS6KA6, RRAGB, SAMD8, SATB1, SCAMP3, SCG5, SCYL2, SEC23A, SEC24A, SEC61A2, SEC61B, SEH1L, SERPING1, SERTAD2, SFT2D1, SKP2, SLC16A10, SLC16A9, SLC22A5, SLC24A5, SLC25A42, SLC25A53, SLC27A2, SLC30A5, SLC34A3, SLC35A3, SLC38A1, SLC38A5, SLC38A9, SLC4A7, SLC7A6, SLC7A6OS, SLC9A5, SLC9A8, SMARCA1, SMIM26, SMN2, SNAI3, SNRPA, SNRPB2, SNX6, SOX13, SOX4, SOX6, SPAST, SPATA7, SPG11, SPTA1, SRSF2, SRSF6, SSBP3, SSBP4, ST3GAL5, STARD6, STMP1, STRADB, SUGP2, SYCP3, SYN1, SYNE2, TAF2, TARBP1, TCAF1, TCP11L2, TEFM, TEK, TERT, TET1, TEX10, TEX30, TGDS, TGFB3, THNSL1, TIE1, TLE5, TLL2, TLR6, TM6SF1, TMCC2, TMEM123, TMEM14C, TMEM170A, TMEM179, TMEM192, TMEM256, TMEM50A, TMEM65, TMEM68, TMIGD2, TMTC3, TMX3, TOB1, TOMM20, TRDMT1, TRIM13, TRIQK, TRMT13, TSPAN15, TSSK4, TUBGCP5, TYMS, UBA3, UBA5, UBA6, UBE2B, UBE2D1, UBE2D2, UBE2D4, UBE2E3, UBE2N, UTP15, UTP23, VGLL4, VMAC, VPS52, VPS54, VSTM2L, WDCP, WDR48, WNT5A, XPO7, YTHDF1, ZAP70, ZBED5, ZBTB25, ZBTB26, ZCCHC10, ZFAND5, ZFP30, ZGRF1, ZMYM3, ZMYM6, ZNF286A, ZNF354A, ZNF354B, ZNF354C, ZNF397, ZNF462, ZNF518A, ZNF598, ZNF711, ZNF800, ZNF84

Column: FSB2-39-e71201-s003.xlsx-Cluster_4-symbol
Genes (70): ADAMTS1, ADGRG3, ALOX15, ALOX5, AXDND1, BASP1, BMX, C5AR1, C5AR2, CAMKK1, CCNJL, CD101, CPB2, CRACDL, CREM, CRISPLD2, CXCR1, CXCR2, DUSP2, ERG, FAM167B, FGD3, GADD45A, GATA2, GLOD5, GPAT3, HEPACAM2, HPGD, IGFBP1, IL1B, IL22RA2, ISG20, JAML, KCNJ16, KCNJ2, LONRF3, MARCKS, MCTP2, MGAM, MMP9, MS4A2, NYX, OSM, P2RY12, PEAK3, PROK2, PTAFR, RAB44, RAF1, RGS2, RNASE6, RPH3A, SDS, SDSL, SERPINB2, SLC16A12, SLC28A3, SPATA46, STEAP4, SYSRN, TARM1, TCN1, TGFA, TGM3, TNS2, UPP1, UVRAG, VAT1L, VNN2, ZFYVE28
